Paper: PMC6414938
Gene lists read by software from the paper's tables and supplementary files (Rummagene). Names were converted to human gene symbols, whatever the organism studied; row order is not kept.

Column: polymers-10-00226.nxml--Parameter_Consideration
Caption: 25 cm × 5 cm, and their constructional characteristics and photographs are presented in **Table 2**  Constructional characteristics of woven fabrics producedWarpDirection of twistF2Weft typeF34-ply auxetic yarn properties: diameter of soft yarnF4F54-ply auxetic yarn properties: tensile modulus of stiff yarnF6F7WeaveF8F9F10Helical structure of yarnF12
Genes (9): ATP5PF F10 F12 F2 F3 F5 F7 F8 F9
